Source: Rummagene, which extracts columns of genes from supplementary tables. Genes are given as human symbols even where the study used another organism, and not in the table's order.

Genes (6): ACKR2, CYRIB, DIO2, DIO3, MAB21L3, UBA7
Column: pone.0202679.s001.xlsx-Fig2-time2; pone.0202679.s001.xlsx-Fig2-time2_1
Caption: early-terminal and middle-terminal phases are shown as white triangles in Fig 1 (see also **S1 Data**)  All raw data for Figs 1–4.(XLSX)  Click here for additional data file

Paper: PMC6101402
